Paper: PMC8985479
Source: Rummagene, which extracts columns of genes from supplementary tables. Genes are given as human symbols even where the study used another organism, and not in the table's order.

Column: NIHMS1789384-supplement-Tables.xlsx-1-Unnamed_10; NIHMS1789384-supplement-Tables.xlsx-1-Unnamed_11
Caption: list of the European Multiple System Atrophy Study Group members is available in the **Supplementary Table**
Genes (9): RSPO4, LHX9, C1orf53, CARD6, MROH2B, RPL37, C7, PSMF1, DENND1B

Column: NIHMS1789384-supplement-Tables.xlsx-8-Unnamed_1
Caption: list of the European Multiple System Atrophy Study Group members is available in the **Supplementary Table**
Genes (10): DENND1B, LHX9, RPL37, C7, PSMF1, CARD6, C1orf53, RSPO4, MROH2B, TTC33
